Source: Rummagene, which extracts columns of genes from supplementary tables. Genes are given as human symbols even where the study used another organism, and not in the table's order.

Genes (5): WNT2B, WNT11, FZD10, MMP7, WIF1
Column: mmc1.docx-0-Unnamed_0

Paper: PMC12138414
